Paper: PMC13712144
Source: Rummagene, which extracts columns of genes from supplementary tables. Genes are given as human symbols even where the study used another organism, and not in the table's order.

Column: v1.xml-Table_1-Target_Gene
Genes (11): ABL1, BACH1, BAK1, BCL9, CCND1, CCR7, CXCL1, CYBB, KEAP1, PDCD4, STAT3

Column: v1.xml-Table_2-Target_genes
Genes (7): CCR4, CXCL2, FASN, HMGB3, RERG, RUNX3, TWIST1

Column: v1.xml-Table_3-Target_Genes
Genes (7): CCR7, DNMT3A, FOXM1, FOXP3, GPNMB, PTPRT, TROAP
